Paper: PMC5318888
Gene lists read by software from the paper's tables and supplementary files (Rummagene). Names were converted to human gene symbols, whatever the organism studied; row order is not kept.

Column: srep42824.nxml--Nucleoside_analogue
Genes (6): SAMHD1, CFB, RALA, QPCT, ITPR1, ABCB6
